Paper: PMC5010902 (part 3 of 3)
Gene lists read by software from the paper's tables and supplementary files (Rummagene). Names were converted to human gene symbols, whatever the organism studied; row order is not kept.

Column: supp_evw168_SupplementalTable2.xlsx-Oc--Ensembl_Gene_ID
Caption: Supplementary Data
Genes (358): AASS ABI3BP ABL2 ABTB2 ACCS ACOT11 ACSS3 ADAM33 ADAMTS4 ADIPOR1 AFF1 AGO4 AHRR AIDA AKNA ALAS1 ALMS1 AMOT ANKRD16 ANPEP APBA1 ARHGAP22 ARHGAP26 ARHGAP33 ARHGAP44 ARMH4 ARVCF ATAD2B ATP7B B4GALNT1 BCAT1 BCL2 BCL2L11 BICD1 BMF BMPR1B BRCA2 BSG C19orf25 C19orf44 C1QBP C21orf91 C3orf18 CABLES1 CABP1 CACFD1 CACNA1A CALR CAMK1D CAMK4 CAND2 CAP2 CAPRIN2 CATSPERD CAVIN2 CCBE1 CCDC150 CCDC159 CCDC191 CCNG1 CD82 CDCP1 CDON CDYL2 CEP112 CEP152 CEP162 CEP290 CEP57L1 CEP68 CERS6 CETN2 CFAP20DC CGAS CHST1 CLCN5 CMBL COBLL1 CPED1 CRACD CREBRF CROCC CTF1 CXCL12 CYFIP2 CYP2U1 DCLK2 DDX39A DEPDC5 DES DGKE DGKH DGKQ DHRS9 DIS3L DIXDC1 DLX1 DNAI4 DNAJC2 DNASE1 DOK5 DTX3L DTX4 E2F6 EEPD1 EHHADH ELAPOR2 ENO3 EPB41L5 EPG5 EPHA4 EPHB1 EXTL1 F8 FAM131B FAM180A FAM20A FAM216A FANCL FAT4 FERMT1 FGF18 FHOD3 FOXF1 FOXO1 FSBP FSD1 FSD1L FYN FZD4 GANC GET3 GFPT2 GRIA3 GSDMD HDAC4 HECW2 HEPH HEY1 HIC2 IGDCC4 IGSF9 IKZF2 INO80D INPP4B INTU ITGA1 ITGA2 JAM2 JCAD JPH2 KAZALD1 KBTBD8 KIAA1958 KIF21A KIF26B KLF12 KLHDC1 KLHL26 KMT2A LAMA2 LAMA3 LAMB3 LETM1 LIN7A LMCD1 LPIN3 LPP LRATD2 LRP11 LRP4 LRRC1 LRRC27 LRRC34 LRRC40 LYST MAGI3 MAMDC2 MAML3 MATCAP1 MATCAP2 MATN2 MB21D2 MCTP2 ME3 MFAP3L MFAP5 MGST2 MISO1 MKLN1 MKX MLF1 MNMIP1 MNS1 MOK MREG NAV2 NDUFA5 NEURL1B NFIA NHSL1 NHSL2 NIBAN1 NIPAL1 NIPAL2 NMNAT1 NPTX1 NRXN2 OMA1 OTULINL PAG1 PAQR8 PCBP3 PCNX1 PDE3A PDPK1 PELI2 PGAP1 PGM2L1 PHLPP2 PIK3CD PIM2 PINLYP PKIA PKN3 PLCXD2 PLEKHG1 PLEKHG4 PLEKHN1 PNPLA7 POSTN POU2F1 PPARGC1B PPFIBP2 PPM1H PRDM15 PREX1 PROSER2 PRR16 PRR5L PRSS12 PRUNE2 PSMC1 PTN PTP4A3 PTPN4 PTPRD PTPRN PURG QPRT RALGAPA2 RALGPS1 RANBP17 RASD2 RASGRP1 RBM43 REXO5 RFTN2 RFX3 RGS17 RGS20 RNF213 RNFT2 ROR1 RPGRIP1L RPS3 RPS6KA6 RRAD RUNX1T1 SARDH SARM1 SATB2 SCAI SCML2 SCN2A SDHC SELENOW SEMA3A SEMA3D SEMA5A SEMA6D SETBP1 SH2D5 SHLD2 SLC16A7 SLC2A9 SLC35E1 SLC37A1 SLC4A4 SLC9A7 SMAD9 SMARCA1 SMOC1 SMYD4 SNPH SNTB1 SNX8 SOCS2 SOX6 SP4 SPEG SRSF1 STARD8 STING1 STON2 STX3 SYDE2 SYNE3 TAF4B TBC1D16 TBC1D2 TBC1D4 TCF7 TEDC1 TENT5C TET3 TFAP2C TGFB3 THBS3 TICRR TIRAP TLR4 TMEM140 TMEM200A TMOD2 TPPP TRANK1 TRIM36 TRIM62 TRPC4 TSPAN12 TST TTLL7 TUB TXNDC16 UBA7 UNC5C UPK1B UPP1 USF3 VPS13C WAC WDR31 WDR76 XDH XYLB XYLT1 ZBTB20 ZBTB39 ZBTB46 ZBTB5 ZC3HAV1 ZFAND4 ZGRF1 ZNF618 ZNF628 ZNF641 ZSCAN29

Column: supp_evw168_SupplementalTable2.xlsx-Oc--Associated_Gene_Name
Caption: Supplementary Data
Genes (359): AASS ABI3BP ABL2 ABTB2 ACCS ACOT11 ACSS3 ADAM33 ADAMTS4 ADIPOR1 AFF1 AGO4 AHRR AIDA AKNA ALAS1 ALMS1 AMOT ANKRD16 ANPEP APBA1 ARHGAP22 ARHGAP26 ARHGAP33 ARHGAP44 ARMH4 ARVCF ATAD2B ATP7B B4GALNT1 BCAT1 BCL2 BCL2L11 BICD1 BMF BMPR1B BRCA2 BSG C19orf25 C19orf44 C1QBP C21orf91 C3orf18 CABLES1 CABP1 CACFD1 CACNA1A CALR CAMK1D CAMK4 CAND2 CAP2 CAPRIN2 CATSPERD CAVIN2 CCBE1 CCDC150 CCDC159 CCDC191 CCNG1 CD82 CDCP1 CDON CDYL2 CEP112 CEP152 CEP162 CEP290 CEP57L1 CEP68 CERS6 CETN2 CFAP20DC CGAS CHST1 CLCN5 CMBL COBLL1 CPED1 CRACD CREBRF CROCC CTF1 CXCL12 CYFIP2 CYP2U1 DCLK2 DDX39A DEPDC5 DES DGKE DGKH DGKQ DHRS9 DIS3L DIXDC1 DLX1 DNAI4 DNAJC2 DNASE1 DOK5 DTX3L DTX4 E2F6 EEPD1 EHHADH ELAPOR2 ENO3 EPB41L5 EPG5 EPHA4 EPHB1 EXTL1 F8 FAM131B FAM180A FAM20A FAM216A FANCL FAT4 FERMT1 FGF18 FHOD3 FOXF1 FOXO1 FSBP FSD1 FSD1L FYN FZD4 GANC GET3 GFPT2 GRIA3 GSDMD HDAC4 HECW2 HEPH HEY1 HIC2 IGDCC4 IGSF9 IKZF2 INO80D INPP4B INTU ITGA1 ITGA2 JAM2 JCAD JPH2 KAZALD1 KBTBD8 KIAA1958 KIF21A KIF26B KLF12 KLHDC1 KLHL26 KMT2A LAMA2 LAMA3 LAMB3 LETM1 LIN7A LMCD1 LPIN3 LPP LRATD2 LRP11 LRP4 LRRC1 LRRC27 LRRC34 LRRC40 LYST MAGI3 MAMDC2 MAML3 MATCAP1 MATCAP2 MATN2 MB21D2 MCTP2 ME3 MFAP3L MFAP5 MGST2 MISO1 MKLN1 MKX MLF1 MNMIP1 MNS1 MOK MREG NAV2 NDUFA5 NEURL1B NFIA NHSL1 NHSL2 NIBAN1 NIPAL1 NIPAL2 NMNAT1 NPTX1 NRXN2 OMA1 OTULINL PAG1 PAQR8 PCBP3 PCNX1 PDE3A PDPK1 PELI2 PGAP1 PGM2L1 PHLPP2 PIK3CD PIM2 PINLYP PKIA PKN3 PLCXD2 PLEKHG1 PLEKHG4 PLEKHN1 PNPLA7 POSTN POU2F1 PPARGC1B PPFIBP2 PPM1H PRDM15 PREX1 PRICKLE4 PROSER2 PRR16 PRR5L PRSS12 PRUNE2 PSMC1 PTN PTP4A3 PTPN4 PTPRD PTPRN PURG QPRT RALGAPA2 RALGPS1 RANBP17 RASD2 RASGRP1 RBM43 RFTN2 RFX3 RGS17 RGS20 RNF213 RNFT2 ROR1 RPGRIP1L RPS3 RPS6KA6 RRAD RUNX1T1 SARDH SARM1 SATB2 SCAI SCML2 SCN2A SDHC SELENOW SEMA3A SEMA3D SEMA5A SEMA6D SETBP1 SH2D5 SHLD2 SLC16A7 SLC2A9 SLC35E1 SLC37A1 SLC4A4 SLC9A7 SMAD9 SMARCA1 SMOC1 SMYD4 SNPH SNTB1 SNX8 SOCS2 SOCS7 SOX6 SP4 SPEG SRSF1 STARD8 STING1 STON2 STX3 SYDE2 SYNE3 TAF4B TBC1D16 TBC1D2 TBC1D4 TCF7 TEDC1 TENT5C TET3 TFAP2C TGFB3 THBS3 TICRR TIRAP TLR4 TMEM140 TMEM200A TMOD2 TPPP TRANK1 TRIM36 TRIM62 TRPC4 TSPAN12 TST TTLL7 TUB TXNDC16 UBA7 UNC5C UPK1B UPP1 USF3 VPS13C WAC WDR31 WDR76 XDH XYLB XYLT1 ZBTB20 ZBTB39 ZBTB46 ZBTB5 ZC3HAV1 ZFAND4 ZGRF1 ZNF618 ZNF628 ZNF641 ZSCAN29

Column: supp_evw168_SupplementalTable2.xlsx-Bt-Ensembl_Gene_ID
Caption: Supplementary Data
Genes (330): ABAT ABHD15 ABLIM3 ACAN ACAP1 ACER2 ACOX2 ACSL6 ACTRT3 ADAMTS9 ADAMTSL3 ADD2 ADGRD1 ADHFE1 ADRB2 ADSS1 ALPK3 ANKRD33B ANKRD6 ANXA9 APOA1 APOD APOLD1 APOM AQP5 AQP9 ARPP21 ARSG ARTN ASB11 ASB16 ASZ1 ATP6V1B1 ATP8B4 B3GALT4 BANK1 BARX1 BEND7 C16orf46 C3 C6orf132 C7orf57 CA3 CACNA1D CALN1 CAPS2 CARD11 CASQ1 CBLN3 CCDC184 CCDC24 CCN5 CCNB3 CD200 CD207 CD247 CD8B CDC50B CDH17 CDH3 CFAP126 CFAP96 CGN CHMP4C CHRNA3 CHRNE CHST9 CLDN6 CLHC1 CLMN CNTNAP1 CORIN CORO2A CPXM2 CPZ CRIP3 CRTAC1 CRYBA4 CRYBB1 CSDC2 CTTNBP2 CYB5R2 CYP11A1 DAPP1 DHDH DHX58 DKK2 DLGAP3 DLX3 DNAAF4 DNAI1 DNAJC12 DPYSL4 DRC10 DSC3 DYNLRB2 DZANK1 E2F2 EDNRB EEF1A2 EGR3 ELMOD1 ELOVL7 EMCN EN1 ENOX1 ENPP2 EPB41L4B EPHX3 ERICH5 ESYT3 F2RL2 F5 FAM13C FAM169A FAR2 FBXW12 FGD4 FGF1 FGF19 FGG FGL1 FMO5 FMOD FNDC5 FOXA3 FRRS1L FUT1 GAL3ST3 GDAP1 GDF7 GDNF GFRA4 GIMAP8 GLP1R GLT1D1 GPR156 GPR160 GPR39 GPR83 GREB1L GRIA1 GRIK2 GRIN2D HAND1 HCK HDAC9 HES2 HESX1 HK3 HPCA HR HS3ST2 HYKK ICA1L IL12A IL18R1 IL1RN IL21R IL33R ILDR2 IP6K3 IQCK ISG20 ISL1 JAKMIP2 JAKMIP3 KCNA1 KCNB2 KCND1 KCNE3 KCNJ5 KIAA0319 KIAA1549L KIF21B KIF27 KLHDC9 L1CAM LIMCH1 LINGO1 LMAN1L LNP1 LONRF3 LRRC71 LRRK2 LRRN3 LRRN4 LTC4S LVRN LY6G6C MACC1 MAMSTR MAP2K6 MAP3K13 MAP3K9 MARCHF11 MARVELD2 MCOLN3 MGAT5B MGLL MSC MST1R MYB N4BP2L1 NAALAD2 NECAB3 NEFH NEK10 NFATC1 NKX6-1 NOSTRIN NR5A2 NR6A1 NTRK2 NTS OLFM2 ONECUT2 OSCAR OSTN OTOP1 P2RY1 PALMD PAX6 PAX8 PCDH1 PCSK5 PGM5 PI15 PIK3CG PKLR PLCD4 PLS1 PM20D1 PODXL PODXL2 POLQ PPFIA4 PPP1R42 PRDM12 PRKCQ PROB1 PROM1 PRSS53 PSD PTCH2 PTH2R PTPN5 PTPRR RAB26 RASGRF2 RASSF2 RBP4 RCSD1 REPS2 RGS11 RGS16 RGS5 RGS7 RGS9 RIMS3 RIPOR2 RIPOR3 RNF125 RORB RPH3AL RPS6KL1 RSPH9 RTN1 RUBCNL RUNDC3A SBSPON SCN3A SCUBE3 SELL SELP SERPINC1 SFRP2 SH3GL3 SH3TC2 SHOX2 SIGLEC15 SIX2 SLAMF9 SLC16A11 SLC25A21 SLC32A1 SLC38A4 SLC6A2 SLC8A3 SORCS1 SPNS2 SPOCK2 SRL SST STAC SUSD5 SV2C SYN1 SYT4 SYT9 SYTL3 TAGLN3 TC2N TEKT2 TEX11 TGFA TIPE3 TMEM255A TMEM35A TMEM86B TNFRSF25 TNFSF15 TRPA1 TRPC3 TSPAN18 TSPOAP1 TTC21A TTR TTYH1 TULP1 TULP2 TXK USP43 VAT1L VAX2 WFDC2 WNT2B WNT6 ZMYND15 ZPBP

Column: supp_evw168_SupplementalTable2.xlsx-Bt-Associated_Gene_Name
Caption: Supplementary Data
Genes (331): ABAT ABHD15 ABLIM3 ACAN ACAP1 ACER2 ACOX2 ACSL6 ACTRT3 ADAMTS9 ADAMTSL3 ADD2 ADGRD1 ADHFE1 ADRB2 ADSS1 ALPK3 ANKRD33B ANKRD6 ANXA9 APOA1 APOD APOLD1 APOM AQP5 AQP9 ARPP21 ARSG ARTN ASB11 ASB16 ASZ1 ATP6V1B1 ATP8B4 B3GALT4 BANK1 BARX1 BEND7 C16orf46 C3 C6orf132 C7orf57 CA3 CACNA1D CALN1 CAPS2 CARD11 CASQ1 CBLN3 CCDC184 CCDC24 CCDC39 CCN5 CCNB3 CD200 CD207 CD247 CD8B CDC50B CDH17 CDH3 CFAP126 CFAP96 CGN CHMP4C CHRNA3 CHRNE CHST9 CLDN6 CLHC1 CLMN CNTNAP1 CORIN CORO2A CPXM2 CPZ CRIP3 CRTAC1 CRYBA4 CRYBB1 CSDC2 CTTNBP2 CYB5R2 CYP11A1 DAPP1 DHDH DHX58 DKK2 DLGAP3 DLX3 DNAAF4 DNAI1 DNAJC12 DPYSL4 DRC10 DSC3 DYNLRB2 DZANK1 E2F2 EDNRB EEF1A2 EGR3 ELMOD1 ELOVL7 EMCN EN1 ENOX1 ENPP2 EPB41L4B EPHX3 ERICH5 ESYT3 F2RL2 F5 FAM13C FAM169A FAR2 FBXW12 FGD4 FGF1 FGF19 FGG FGL1 FMO5 FMOD FNDC5 FOXA3 FUT1 GAL3ST3 GDAP1 GDF7 GDNF GFRA4 GIMAP8 GJA5 GLP1R GLT1D1 GPR156 GPR160 GPR39 GPR83 GREB1L GRIA1 GRIK2 GRIN2D HAND1 HCK HDAC9 HES2 HESX1 HK3 HPCA HR HS3ST2 HYKK ICA1L IL12A IL18R1 IL1RN IL21R IL33R ILDR2 IP6K3 IQCK ISG20 ISL1 JAKMIP2 JAKMIP3 KCNA1 KCNB2 KCND1 KCNE3 KCNJ5 KIAA0319 KIAA1549L KIF21B KIF27 KLHDC9 L1CAM LIMCH1 LINGO1 LMAN1L LNP1 LONRF3 LRRC71 LRRK2 LRRN3 LRRN4 LTC4S LVRN LY6G6C MACC1 MAMSTR MAP2K6 MAP3K13 MAP3K9 MARCHF11 MARVELD2 MCOLN3 MGAT5B MGLL MSC MST1R MYB N4BP2L1 NAALAD2 NECAB3 NEFH NEK10 NFATC1 NKX6-1 NOSTRIN NR5A2 NR6A1 NTRK2 NTS OLFM2 ONECUT2 OSCAR OSTN OTOP1 P2RY1 PALMD PAX6 PAX8 PCDH1 PCSK5 PGM5 PI15 PIK3CG PKLR PLCD4 PLS1 PM20D1 PODXL PODXL2 POLQ PPFIA4 PPP1R42 PRDM12 PRKCQ PROB1 PROM1 PRSS53 PSD PTCH2 PTH2R PTPN5 PTPRR RAB26 RASGRF2 RASSF2 RBP4 RCSD1 REPS2 RGS11 RGS16 RGS5 RGS7 RGS9 RIMS3 RIPOR2 RIPOR3 RNF125 RORB RPH3AL RPS6KL1 RSPH9 RTN1 RUBCNL RUNDC3A SBSPON SCN3A SCUBE3 SELL SELP SERPINC1 SFRP2 SH3GL3 SH3TC2 SHOX2 SIGLEC15 SIX2 SLAMF9 SLC16A11 SLC25A21 SLC32A1 SLC38A4 SLC6A2 SLC8A3 SORCS1 SPNS2 SPOCK2 SRL SST STAC SUSD5 SV2C SYN1 SYT4 SYT9 SYTL3 TAGLN3 TC2N TEKT2 TEX11 TGFA TIPE3 TMEM255A TMEM35A TMEM86B TNFRSF25 TNFSF15 TRPA1 TRPC3 TSPAN18 TSPOAP1 TTC21A TTR TTYH1 TULP1 TULP2 TXK USP43 VAT1L VAX2 WFDC2 WNT2B WNT6 ZMYND15 ZPBP

Column: supp_evw168_SupplementalTable2.xlsx-Bt--Ensembl_Gene_ID
Caption: Supplementary Data
Genes (229): ADAMTS14 ADGRL1 AHRR AKAP5 AKAP7 ANGPT1 ANK3 AP3M2 ARAP2 ARHGAP26 ARHGEF3 ARPC2 AXIN2 BAIAP2L1 BCL7A BMPER BST1 C22orf23 CA12 CACNB2 CADPS2 CAVIN2 CCDC159 CCDC181 CCNJL CDKL2 CFAP119 CFAP69 CGNL1 CHST7 CLIC2 CLSTN2 CNTFR COLEC12 COQ8A CPQ CPT1B CPXM1 CSGALNACT1 CSPG5 CTBS CUL1 CXCL10 CYFIP2 CYGB DAB1 DAPK2 DENND2A DMTN DNAJC6 DTNA DUSP4 EDIL3 EDN1 EFNA5 ENPP1 EPB41L5 EPHB1 EPHB2 ETNK2 EVA1C F2RL1 FAM107B FAM117B FAM78B FBXO10 FHIP1A G0S2 GANC GAREM1 GMPR GNAO1 GNAZ GPC5 GSAP HAS2 HECTD2 HECW2 HOMER2 HPDL IFIH1 IGDCC4 IGSF3 IL15 IL6R IMPA2 INAVA INKA2 INPP4B ISG15 ITGA4 ITGB1BP2 JPH1 KAZALD1 KCNMB4 KCNQ5 KIAA1958 KIF21A KLF12 LAMA2 LDHD LIN7A LLGL2 LPL LRFN1 LRRC75A LURAP1 MAML3 MAN1C1 MAP3K8 MATCAP1 MATN2 MBP MECOM MFAP3L MMP15 MOXD1 MPZL2 MSR1 MTSS1 NAPRT NETO2 NEURL1B NFIB NOD1 NOX4 NPAS2 NPHP4 NPTX1 NTNG1 NUDT6 PAPPA PAQR7 PASK PDE3B PELI3 PHACTR2 PHF7 PIEZO2 PIF1 PIK3CD PINLYP PKIA PLA2G7 PLCL2 PLEKHN1 PLXNA2 PRMT1 PSIP1 PTGER4 PTGIR PTH1R PTX3 PYROXD2 RAB6B RAI2 RALGAPA2 RALGPS1 RANBP17 RAP1GAP2 RASGRP1 REC8 RELL2 RFX2 RFX3 RGS14 RGS20 RNF128 RNF144B RPL22 RPS15A RPS6KA5 RYK S1PR1 SAMD15 SATB1 SCAMP5 SEC16B SEMA3D SEMA3E SEMA6C SEMA6D SESN3 SH3RF2 SHMT1 SLC1A3 SLC22A23 SLC24A3 SLC25A16 SLC45A3 SLC4A4 SLC9A7 SLCO2A1 SLIT2 SNTB1 SNX10 SPOCK1 ST6GAL1 STC1 SUGCT TARS3 TCAIM TCEA3 TFAP2A TMCC2 TMEM140 TMEM144 TMEM170B TMEM200A TNFRSF11B TNFRSF19 TP53I11 TRAF5 TRIM36 TRIM46 TRPC6 TSHZ2 UBXN11 UNC13B WASF1 WNK4 YDJC YWHAH ZBTB46 ZDHHC15 ZFYVE28 ZNF597 ZNF641 ZSWIM3

Column: supp_evw168_SupplementalTable2.xlsx-Bt--Associated_Gene_Name
Caption: Supplementary Data
Genes (230): ADAMTS14 ADGRL1 AHRR AKAP5 AKAP7 ANGPT1 ANK3 AP3M2 ARAP2 ARHGAP26 ARHGEF3 ARPC2 AXIN2 BAIAP2L1 BCL7A BMPER BST1 C22orf23 CA12 CACNB2 CADPS2 CAVIN2 CCDC159 CCDC163 CCDC181 CCNJL CDKL2 CFAP119 CFAP69 CGNL1 CHST7 CLIC2 CLSTN2 CNTFR COLEC12 COQ8A CPQ CPT1B CPXM1 CSGALNACT1 CSPG5 CTBS CUL1 CXCL10 CYFIP2 CYGB DAB1 DAPK2 DENND2A DMTN DNAJC6 DTNA DUSP4 EDIL3 EDN1 EFNA5 ENPP1 EPB41L5 EPHB1 EPHB2 ETNK2 EVA1C F2RL1 FAM107B FAM117B FAM78B FBXO10 FHIP1A G0S2 GANC GAREM1 GMPR GNAO1 GNAZ GPC5 GSAP HAS2 HECTD2 HECW2 HOMER2 HPDL IFIH1 IGDCC4 IGSF3 IL15 IL6R IMPA2 INAVA INKA2 INPP4B ISG15 ITGA4 ITGB1BP2 JPH1 KAZALD1 KCNMB4 KCNQ5 KIAA1958 KIF21A KLF12 LAMA2 LDHD LIN7A LLGL2 LPL LRFN1 LRRC75A LURAP1 MAML3 MAN1C1 MAP3K8 MATCAP1 MATN2 MBP MECOM MFAP3L MMP15 MOXD1 MPZL2 MSR1 MTSS1 NAPRT NETO2 NEURL1B NFIB NOD1 NOX4 NPAS2 NPHP4 NPTX1 NTNG1 NUDT6 PAPPA PAQR7 PASK PDE3B PELI3 PHACTR2 PHF7 PIEZO2 PIF1 PIK3CD PINLYP PKIA PLA2G7 PLCL2 PLEKHN1 PLXNA2 PRMT1 PSIP1 PTGER4 PTGIR PTH1R PTX3 PYROXD2 RAB6B RAI2 RALGAPA2 RALGPS1 RANBP17 RAP1GAP2 RASGRP1 REC8 RELL2 RFX2 RFX3 RGS14 RGS20 RNF128 RNF144B RPL22 RPS15A RPS6KA5 RYK S1PR1 SAMD15 SATB1 SCAMP5 SEC16B SEMA3D SEMA3E SEMA6C SEMA6D SESN3 SH3RF2 SHMT1 SLC1A3 SLC22A23 SLC24A3 SLC25A16 SLC45A3 SLC4A4 SLC9A7 SLCO2A1 SLIT2 SNTB1 SNX10 SPOCK1 ST6GAL1 STC1 SUGCT TARS3 TCAIM TCEA3 TFAP2A TMCC2 TMEM140 TMEM144 TMEM170B TMEM200A TNFRSF11B TNFRSF19 TP53I11 TRAF5 TRIM36 TRIM46 TRPC6 TSHZ2 UBXN11 UNC13B WASF1 WNK4 YDJC YWHAH ZBTB46 ZDHHC15 ZFYVE28 ZNF597 ZNF641 ZSWIM3

Column: supp_evw168_SupplementalTable2.xlsx-Mv-Ensembl_Gene_ID
Caption: Supplementary Data
Genes (486): ABCA12 ABCB11 ACAP1 ACER1 ACOT6 ACP3 ACSS1 ACTN2 ADAM11 ADAMTS18 ADAP2 ADCY1 ADD2 ADGRF4 ADGRG2 ADGRG5 ADGRL3 ADPRHL1 ADRB2 AGBL4 AHSP AKNAD1 ALOXE3 ALS2CL AMBN AMIGO1 ANGPTL6 ANKRD22 ANKRD33B ANKRD6 ANO1 ANXA13 AQP8 ARFGEF3 ARHGAP25 ARHGEF16 ARHGEF26 ARID3C ARMH1 ASPNAT ATP8A2 AZGP1 AZIN2 B3GALT1 BBOF1 BCL11A BCL11B BCL2A1 BCL2L15 BGLAP BICDL1 BMP5 BRINP1 BRINP3 BTG4 C1QL1 C7orf57 CA9 CABYR CACNA1S CADM2 CAMK2B CATSPER3 CBFA2T3 CCDC148 CCDC157 CCDC62 CCM2L CCNB3 CCT6B CD70 CDK18 CDKL3 CDKL5 CEACAM16 CECR2 CEL CELSR2 CELSR3 CEP126 CFAP210 CFAP263 CFAP276 CFAP45 CFAP47 CFAP52 CFAP53 CFAP95 CFAP96 CHRNA3 CHRNA4 CHRNA5 CIMAP1B CIMAP1C CIMAP2 CLEC3A CLIP4 CLMN CMPK2 CNDP1 CNNM1 CNTN6 COBL COL19A1 COL25A1 CORO2A CRB2 CREG2 CSF3 CTNND2 CTTNBP2 CX3CL1 CYTIP DCST2 DDX25 DENND11 DGKI DLK2 DLL3 DLX4 DMRT2 DNAAF11 DNAAF19 DNAAF8 DNAI7 DNMT3B DOK2 DPEP1 DRC10 DRC2 DRC9 DRD2 DSC3 DSG2 DSP DUOX1 DUOXA1 DYNLRB2 EBF2 EDA EEF1A2 EHF ELAVL2 ELL3 ELOVL3 EML5 ENOX1 EPB41L4B EPHA3 EPHA7 ERBB4 ERICH2 ESRP1 ESRP2 EXD1 EXOC3L1 EYA4 F7 FADS6 FAM184A FAM227A FAM78A FAM81A FANK1 FAT2 FBXO15 FBXO41 FGF5 FGFR4 FGL2 FILIP1 FLRT3 FOLH1 FOXN1 FOXP2 FRAS1 FREM2 FRK FRMPD3 FSD2 GABRA1 GALNTL6 GARNL3 GDA GDF9 GGT6 GIP GLS2 GLT1D1 GMFG GNAL GOLGA7B GPC2 GPM6A GPR160 GPR75 GPR87 GRHL1 GRIA4 GRID1 GRIK4 GRIN3A HAS3 HCN3 HHEX HID1 HOOK1 HOXB5 HPGD HR HRH4 HS3ST5 HSD17B1 HTR3B HUNK IGFLR1 IGSF9B IL16 IL20 IL7R ILDR2 INPP5J INSC IRF8 IRX5 ISL1 ISL2 ITGA10 ITGA2B ITGB6 KANK3 KATNAL2 KCNN3 KCNS2 KIF17 KIF27 KIF6 KLHL31 KLHL33 KMO KRT32 KRTCAP3 LDB3 LGALS12 LGR5 LGR6 LHX6 LIPE LMX1B LNP1 LPAR3 LPAR5 LPXN LRATD1 LRFN5 LRRC2 LRRC4C LRRC71 LRRIQ1 LRRTM4 LTC4S LVRN MANSC4 MAP2 MAP2K6 MAP3K9 MAP6D1 MAP7D2 MAPK10 MAPK8IP2 MAPT MEGF11 MEIOB METTL21C MFNG MFSD2B MGAT5B MMP24 MMRN2 MPP7 MROH8 MS4A3 MTTP MTUS2 MUC1 MYCL MYH7B NALF2 NCAM2 NECTIN4 NEK10 NEK11 NELL2 NKX6-1 NPC1L1 NPY1R NR3C2 NR6A1 NRGN NSG1 NTF4 NTRK1 OAZ3 OCLN ONECUT1 ONECUT2 OR51E2 PADI3 PAX2 PAX9 PBX4 PCDH9 PCDHB1 PDE2A PDE9A PDK4 PGCKA1 PHEX PHF21B PHOSPHO1 PITX2 PKP1 PLA2G3 PLCE1 PLEKHG6 PLEKHH1 PLPPR5 PLXNA4 PM20D1 PPFIA4 PPM1L PPP2R2B PRDM11 PRKAA2 PRKCQ PRLR PRR15L PSD PSMB9 PTAFR PTCHD1 PTPRR PTPRZ1 RAB11FIP4 RAB37 RAC2 RAD9B RADIL RAPGEFL1 RASGEF1B RBM20 REEP1 REL REPS2 RGS11 RGSL1 RHBDL3 RHPN2 RIMBP2 RIMS1 RIMS2 RIMS4 RIPK4 RIPOR3 RNF32 RNF43 RPL17 RPL3L RPS6KL1 RTN4RL1 RUFY4 RXFP1 SACK1A SACK1G SAMD12 SCN4B SCN9A SCUBE1 SEMA4D SEMA5B SEZ6 SGCA SGSM1 SHISA2 SHOX2 SIM1 SIM2 SLAIN1 SLC16A10 SLC16A9 SLC1A6 SLC26A5 SLC26A9 SLC27A5 SLC35F1 SLC38A8 SLC44A4 SLC46A3 SLC4A10 SLC5A10 SLCO5A1 SLITRK5 SNAP91 SORL1 SOSTDC1 SP6 SPACA9 SPAG6 SPATA6L SPEF2 SPTB SRGAP3 SRRM3 SSC4D ST6GAL2 ST8SIA4 STOX2 STRIP2 SYNPR TAFA4 TBC1D30 TBX20 TDRKH TERT THBS4 THEM5 THSD7A TLR2 TMC7 TMEM102 TMEM169 TMEM229B TMEM71 TMOD1 TMPRSS11A TMPRSS11D TNFRSF11A TNFSF10 TNS4 TP63 TPD52L1 TPRG1 TRIM29 TRIM7 TRPM2 TSACC TSGA10 TSNAXIP1 TSPAN33 TSSK4 TTC16 TTC21A TTC24 TTLL11 TUBAL3 TYROBP UCN UNC5CL USP43 USP49 VAV3 VMO1 VSIG4 VSNL1 VTCN1 VWA7 WDR17 WDR27 WNK3 WNT10A WNT3 WNT7A XKR6 XRRA1 YBX2 ZFHX2 ZFHX4 ZIC2 ZMYND15 ZNF385B ZNF423 ZNF474 ZNF483 ZNF704 ZPLD1 ZSWIM2

Column: supp_evw168_SupplementalTable2.xlsx-Mv-Associated_Gene_Name
Caption: Supplementary Data
Genes (484): ABCA12 ABCB11 ACAP1 ACER1 ACOT6 ACP3 ACSS1 ACTN2 ADAM11 ADAMTS18 ADAP2 ADCY1 ADD2 ADGRF4 ADGRG2 ADGRG5 ADGRL3 ADPRHL1 ADRB2 AGBL4 AHSP AKNAD1 ALOXE3 ALS2CL AMBN AMIGO1 ANGPTL6 ANKRD22 ANKRD33B ANKRD6 ANO1 ANXA13 AQP8 ARFGEF3 ARHGAP25 ARHGEF16 ARHGEF26 ARID3C ARMH1 ASPNAT ATP8A2 AZGP1 B3GALT1 BBOF1 BCL11A BCL11B BCL2A1 BCL2L15 BGLAP BICDL1 BMP5 BRINP3 BTG4 C1QL1 C2orf81 C7orf57 CA9 CABYR CACNA1S CADM2 CAMK2B CATSPER3 CBFA2T3 CCDC148 CCDC157 CCDC62 CCM2L CCNB3 CCT6B CD70 CDK18 CDKL3 CDKL5 CEACAM16 CECR2 CEL CELSR2 CELSR3 CEP126 CFAP210 CFAP263 CFAP276 CFAP45 CFAP47 CFAP52 CFAP53 CFAP95 CFAP96 CHRNA3 CHRNA4 CHRNA5 CIMAP1B CIMAP1C CIMAP2 CLEC3A CLIP4 CLMN CMPK2 CNDP1 CNNM1 CNTN6 COBL COL19A1 COL25A1 CORO2A CRB2 CREG2 CSF3 CTNND2 CTTNBP2 CX3CL1 CYTIP DCST2 DDX25 DENND11 DGKI DLK2 DLL3 DLX4 DMRT2 DNAAF11 DNAAF19 DNAAF8 DNAI7 DNMT3B DOK2 DPEP1 DRC10 DRC2 DRC9 DRD2 DSC3 DSG2 DSP DUOX1 DUOXA1 DYNLRB2 EBF2 EDA EEF1A2 EHF ELAVL2 ELL3 ELOVL3 EML5 ENOX1 EPB41L4B EPHA3 EPHA7 ERBB4 ESRP1 ESRP2 EXD1 EXOC3L1 EYA4 F7 FADS6 FAM184A FAM227A FAM78A FAM81A FANK1 FAT2 FBXO15 FBXO41 FGF5 FGFR4 FGL2 FILIP1 FLRT3 FOLH1 FOXN1 FOXP2 FRAS1 FREM2 FRK FRMPD3 FSD2 GABRA1 GALNTL6 GARNL3 GDA GDF9 GGT6 GIP GLS2 GLT1D1 GMFG GNAL GOLGA7B GPC2 GPM6A GPR160 GPR75 GPR87 GRHL1 GRIA4 GRID1 GRIK4 GRIN3A HAS3 HCN3 HHEX HID1 HOOK1 HOXB5 HPGD HR HRH4 HS3ST5 HSD17B1 HTR3B HUNK IGFLR1 IGSF9B IL16 IL20 IL7R ILDR2 INPP5J INSC IRF8 IRX5 ISL1 ISL2 ITGA10 ITGA2B ITGB6 KANK3 KATNAL2 KCNN3 KCNS2 KIF17 KIF27 KIF6 KLHL31 KLHL33 KMO KRT32 KRTCAP3 LDB3 LGALS12 LGR5 LGR6 LHX6 LIPE LMX1B LNP1 LPAR3 LPAR5 LPXN LRATD1 LRFN5 LRRC2 LRRC4C LRRC71 LRRIQ1 LRRTM4 LTC4S LVRN MANSC4 MAP2 MAP2K6 MAP3K9 MAP6D1 MAP7D2 MAPK10 MAPK8IP2 MAPT MEGF11 MEIOB METTL21C MFNG MFSD2B MGAT5B MMP24 MMRN2 MPP7 MROH8 MS4A3 MTTP MTUS2 MUC1 MYCL MYH7B NALF2 NCAM2 NECTIN4 NEK10 NEK11 NELL2 NKX6-1 NPC1L1 NPY1R NR3C2 NR6A1 NRGN NSG1 NTRK1 OAZ3 OCLN ONECUT1 ONECUT2 OR51E2 PADI3 PAK6 PAX2 PAX9 PBX4 PCDH9 PCDHB1 PDE2A PDE9A PDK4 PGCKA1 PHEX PHF21B PHOSPHO1 PITX2 PKP1 PLA2G3 PLCE1 PLEKHG6 PLEKHH1 PLPPR5 PLXNA4 PM20D1 PPFIA4 PPM1L PPP2R2B PRDM11 PRKAA2 PRKCQ PRLR PRR15L PSD PSMB9 PTAFR PTCHD1 PTPRR PTPRZ1 RAB11FIP4 RAB37 RAC2 RAD9B RADIL RAPGEFL1 RASGEF1B RBM20 REEP1 REL REPS2 RGS11 RGSL1 RHBDL3 RHPN2 RIMBP2 RIMS1 RIMS2 RIMS4 RIPK4 RIPOR3 RNF32 RNF43 RPL17 RPL3L RPS6KL1 RTN4RL1 RUFY4 RXFP1 SACK1A SACK1G SAMD12 SCN4B SCN9A SCUBE1 SEMA4D SEMA5B SEZ6 SGCA SGSM1 SHISA2 SHOX2 SIM1 SIM2 SLAIN1 SLC16A10 SLC16A9 SLC1A6 SLC26A5 SLC26A9 SLC27A5 SLC35F1 SLC38A8 SLC44A4 SLC46A3 SLC4A10 SLC5A10 SLCO5A1 SLITRK5 SNAP91 SORL1 SOSTDC1 SP6 SPACA9 SPAG6 SPATA6L SPEF2 SPTB SRGAP3 SRRM3 SSC4D ST6GAL2 ST8SIA4 STOX2 STRIP2 SYNPR TAFA4 TBC1D30 TBX20 TDRKH TERT THBS4 THEM5 THSD7A TLR2 TMC7 TMEM102 TMEM169 TMEM229B TMEM71 TMOD1 TMPRSS11A TMPRSS11D TNFRSF11A TNFSF10 TNS4 TP63 TPD52L1 TPRG1 TRIM29 TRIM7 TRPM2 TSACC TSGA10 TSNAXIP1 TSPAN33 TSSK4 TTC16 TTC21A TTC24 TTLL11 TUBAL3 TYROBP UCN UNC5CL USP43 USP49 VAV3 VMO1 VSIG4 VSNL1 VTCN1 VWA7 WDR17 WDR27 WNK3 WNT10A WNT3 WNT7A XKR6 XRRA1 YBX2 ZFHX2 ZFHX4 ZIC2 ZMYND15 ZNF385B ZNF423 ZNF474 ZNF483 ZNF704 ZPLD1 ZSWIM2

Column: supp_evw168_SupplementalTable2.xlsx-Mv--Ensembl_Gene_ID
Caption: Supplementary Data
Genes (456): AASS ABI3BP ACCS ACSF2 ACSL5 ADA ADAM33 ADAMTS12 ADAMTS3 ADAMTS4 ADCK1 ADGRE5 ADGRG6 AFAP1L2 AFMID AKAP12 AKAP6 ALDH1A2 ALPK1 ALX3 AMOT ANGPT1 ANKH ANKS6 ANPEP AP3M2 APBA1 APBB1 APBB1IP AQP11 ARHGAP22 ARHGAP28 ARHGEF3 ARHGEF5 ARHGEF6 ARRB1 ARSL ATG16L2 ATOH8 ATP8B1 B3GALNT1 B3GNT5 BCHE BDNF BFSP1 BMP4 BST1 C1QTNF1 C1QTNF5 C6orf120 CACNA1A CACNA1C CACNA1G CALCRL CALHM5 CAMK1 CAND2 CAP2 CAPZA2 CASD1 CCBE1 CCDC17 CCNB1IP1 CD14 CD38 CD40 CDC25C CDC42BPG CDCA7 CDH11 CDYL2 CGAS CGREF1 CHI3L1 CHPT1 CHRD CHST15 CLMP CNRIP1 COL11A1 COL14A1 COL16A1 COL8A2 CORO2B CPED1 CPQ CPXM1 CRABP1 CRYBG1 CSPG4 CTBS CTH CTNNAL1 CTSS CTSZ CXCL12 CYGB CYP27A1 CYP2R1 CYP7B1 DAAM2 DAB2 DAPK2 DBN1 DCHS1 DEPDC7 DES DKK3 DLG3 DOCK11 DOK1 DPT DRC8 DTX4 EBPL EDNRA EEPD1 EFEMP1 EFS ELAPOR2 EMB EMILIN2 EMP2 ENG ENKD1 ENPP1 EPAS1 EPDR1 EPOR EPSTI1 ESM1 ETV1 ETV4 EVA1B EXO5 F2RL1 F8 FAM107B FAM149A FAM180A FAM216A FAM217B FANCB FAP FBLN2 FBXL22 FBXO4 FEZ1 FGF2 FGF7 FOXF1 FRMD4B FSD1 FST G0S2 GADD45G GAL3ST4 GALM GALNT12 GALNT14 GAREM2 GAS7 GCH1 GCNT1 GCNT4 GEM GGT7 GLRB GLT8D2 GNA14 GPR176 GPX7 GRAMD1B GRAMD1C GREM1 GRIA3 GRK4 GSDMD HACD4 HAS2 HEBP2 HGF HNMT HROB HSF4 HSPA12B HSPB7 HTATIP2 HTR1B HVCN1 IGF2BP3 IL15 IL1R1 INA IRAG1 IRAK2 IRF5 ITGA1 ITGA11 ITGA2 ITGA4 ITGA9 ITGB8 JAM2 JPH2 KBTBD8 KCNE4 KCNH2 KCNK12 KIF24 KLHDC8B KRABD3 KRT19 LAMA4 LAPTM5 LAYN LIPA LMCD1 LOXL3 LPAR1 LRFN3 LRIF1 LRRC32 LTBP2 LXN LYN MACROH2A2 MAOB MAPK13 MBOAT1 MEF2A MFAP5 MFSD2A MGST1 MGST2 MICAL1 MIS18A MKX MLF1 MLH3 MME MMP11 MMP17 MMP2 MMP9 MORN2 MOXD1 MREG MTFP1 MTMR11 MYLK NAPRT NCALD NCAM1 NDNF NEXN NFATC4 NIBAN1 NIPAL4 NLRX1 NMNAT2 NOTCH3 NOX4 NQO1 NR4A3 NRXN2 NT5M OBSL1 OCIAD2 OLFML2A OSR1 P2RY2 PAPSS2 PAQR7 PCBD1 PCNX2 PDE5A PDE7B PDGFD PDGFRL PDLIM4 PHETA2 PHF7 PIANP PID1 PIP4P2 PIR PKIG PKMYT1 PKN3 PKNOX2 PLA2G4A PLA2R1 PLBD1 PLCB1 PLEK2 PLXNB3 POMC PPFIBP2 PPP1R3B PRDM6 PREX1 PRICKLE1 PRKD3 PRKG1 PRKRA PROS1 PRR16 PRR5L PSD4 PSMB8 PTER PTGER4 PTGIR PTGIS PTGS2 PTPRJ PTPRN PTS PTX3 QPCT QPRT RAMP2 RAP1GAP2 RAPGEF4 RARB RARRES2 RASIP1 RASL11B RASSF4 RBP1 RBPMS2 RCAN2 REM1 RGCC RGS4 RHOBTB1 RHOJ RNF122 RPL18A RPL7A RRAD RSPO3 RTKN RUNX1T1 S100A4 S1PR1 S1PR3 SALL1 SAMD14 SARM1 SAT2 SDC2 SEC31B SEMA4G SERPINF1 SERPING1 SERPINI1 SFMBT2 SGCD SHROOM3 SIAE SLC16A13 SLC16A3 SLC17A9 SLC22A15 SLC22A17 SLC25A13 SLC25A14 SLC25A35 SLC2A10 SLC37A1 SLC38A5 SLC39A8 SLC43A3 SLC49A3 SLC4A3 SLC6A9 SLC7A2 SLC9B2 SLCO2A1 SMAD9 SMOC2 SMPDL3A SOD3 SORBS3 SPA17 SPATA20 SPEG SPINT2 SPRY4 SRPX SSPN ST6GAL1 STBD1 STC2 STEAP2 STX1A SULF1 SVEP1 SYNE3 SYNPO2 TAMALIN TARS3 TBX18 TCF19 TCF21 TCN2 TFAP2C TGFB1I1 THBS2 THSD4 THTPA TIAM2 TIMP3 TLCD5 TLR4 TM6SF1 TMEM106A TMEM150A TMEM168 TMEM178A TMEM198 TMEM204 TMEM98 TNFAIP2 TNFAIP6 TNFRSF11B TNFSF4 TNXB TOM1L1 TP53I11 TPM2 TRIB3 TRIM25 TRIM47 TRPC4 TRPC6 TRPV2 TSPAN13 TSPAN15 UPP1 VCAN VSTM4 WNK4 WNT2 XKR8 YWHAE ZDHHC14 ZFP28 ZGRF1 ZNF469 ZNF521 ZNF532 ZNF711 ZNF862

Column: supp_evw168_SupplementalTable2.xlsx-Mv--Associated_Gene_Name
Caption: Supplementary Data
Genes (455): AASS ABI3BP ACCS ACSF2 ACSL5 ADA ADAM33 ADAMTS12 ADAMTS3 ADAMTS4 ADCK1 ADGRG6 AFAP1L2 AFMID AKAP12 AKAP6 ALDH1A2 ALPK1 ALX3 AMOT ANGPT1 ANKH ANKS6 ANPEP AP3M2 APBA1 APBB1 APBB1IP AQP11 ARHGAP22 ARHGAP28 ARHGEF3 ARHGEF5 ARHGEF6 ARRB1 ARSL ATG16L2 ATOH8 ATP8B1 B3GALNT1 B3GNT5 BCHE BDNF BFSP1 BMP4 BST1 C1QTNF1 C1QTNF5 C6orf120 CACNA1A CACNA1C CACNA1G CALCRL CALHM5 CAMK1 CAND2 CAP2 CAPZA2 CASD1 CCBE1 CCDC17 CCNB1IP1 CD14 CD38 CD40 CDC25C CDC42BPG CDCA7 CDH11 CDYL2 CGAS CGREF1 CHI3L1 CHPT1 CHRD CHST15 CLMP CNRIP1 COL11A1 COL14A1 COL16A1 COL8A2 CORO2B CPED1 CPQ CPXM1 CRABP1 CSPG4 CTBS CTH CTNNAL1 CTSS CTSZ CXCL12 CYGB CYP27A1 CYP2R1 CYP7B1 DAAM2 DAB2 DAPK2 DBN1 DCHS1 DEPDC7 DES DHRS11 DKK3 DLG3 DOCK11 DOK1 DPT DRC8 DTX4 EBPL EDNRA EEPD1 EFEMP1 EFS ELAPOR2 EMB EMILIN2 EMP2 ENG ENKD1 ENPP1 EPAS1 EPDR1 EPOR EPSTI1 ESM1 ETV1 ETV4 EVA1B EXO5 F2RL1 F8 FAM107B FAM149A FAM180A FAM216A FAM217B FANCB FAP FBLN2 FBXL22 FBXO4 FEZ1 FGF2 FGF7 FOXF1 FRMD4B FSD1 FST G0S2 GADD45G GAL3ST4 GALM GALNT12 GALNT14 GAREM2 GAS7 GCH1 GCNT1 GCNT4 GEM GGT7 GLRB GLT8D2 GNA14 GPR176 GPX7 GRAMD1B GRAMD1C GREM1 GRIA3 GRK4 GSDMD HACD4 HAS2 HEBP2 HGF HNMT HROB HSF4 HSPA12B HSPB7 HTATIP2 HTR1B HVCN1 IGF2BP3 IL15 IL1R1 INA IRAG1 IRAK2 IRF5 ITGA1 ITGA11 ITGA2 ITGA4 ITGA9 ITGB8 JAM2 JPH2 KBTBD8 KCNE4 KCNH2 KCNK12 KIF24 KLHDC8B KRABD3 KRT19 LAMA4 LAPTM5 LAYN LIPA LMCD1 LOXL3 LPAR1 LRFN3 LRIF1 LRRC32 LTBP2 LXN LYN MACROH2A2 MAOB MAPK13 MBOAT1 MEF2A MFAP5 MFSD2A MGST1 MGST2 MICAL1 MIS18A MKX MLF1 MLH3 MME MMP11 MMP17 MMP2 MMP9 MORN2 MOXD1 MREG MTFP1 MTMR11 MYLK NAPRT NCALD NCAM1 NDNF NEXN NFATC4 NIBAN1 NIPAL4 NLRX1 NMNAT2 NOTCH3 NOX4 NQO1 NR4A3 NRXN2 NT5M OBSL1 OCIAD2 OLFML2A OSR1 P2RY2 PAPSS2 PAQR7 PCBD1 PCNX2 PDE5A PDE7B PDGFD PDGFRL PDLIM4 PHETA2 PHF7 PIANP PID1 PIP4P2 PIR PKIG PKMYT1 PKN3 PKNOX2 PLA2G4A PLA2R1 PLBD1 PLCB1 PLEK2 PLXNB3 POMC PPFIBP2 PPP1R3B PRDM6 PREX1 PRICKLE1 PRKD3 PRKG1 PRKRA PROS1 PRR16 PRR5L PSD4 PSMB8 PTER PTGER4 PTGIR PTGIS PTGS2 PTPRJ PTPRN PTS PTX3 QPCT QPRT RAMP2 RAP1GAP2 RAPGEF4 RARB RARRES2 RASIP1 RASL11B RASSF4 RBP1 RBPMS2 RCAN2 REM1 RGCC RGS4 RHOBTB1 RHOJ RNF122 RPL18A RPL7A RRAD RSPO3 RTKN RUNX1T1 S100A4 S1PR1 S1PR3 SALL1 SAMD14 SARM1 SAT2 SDC2 SEC31B SEMA4G SERPINF1 SERPING1 SERPINI1 SFMBT2 SGCD SHROOM3 SIAE SLC16A13 SLC16A3 SLC17A9 SLC22A15 SLC22A17 SLC25A13 SLC25A14 SLC25A35 SLC2A10 SLC37A1 SLC38A5 SLC39A8 SLC43A3 SLC49A3 SLC4A3 SLC6A9 SLC7A2 SLC9B2 SLCO2A1 SMAD9 SMOC2 SMPDL3A SOD3 SORBS3 SPA17 SPATA20 SPEG SPINT2 SPRY4 SRPX SSPN ST6GAL1 STBD1 STC2 STEAP2 STX1A SULF1 SVEP1 SYNE3 SYNPO2 TAMALIN TARS3 TBX18 TCF19 TCF21 TCN2 TFAP2C TGFB1I1 THBS2 THSD4 THTPA TIAM2 TIMP3 TLCD5 TLR4 TM6SF1 TMEM106A TMEM150A TMEM168 TMEM178A TMEM198 TMEM204 TMEM98 TNFAIP2 TNFAIP6 TNFRSF11B TNFSF4 TNXB TOM1L1 TP53I11 TPM2 TRIB3 TRIM25 TRIM47 TRPC4 TRPC6 TRPV2 TSPAN13 TSPAN15 UPP1 VCAN VSTM4 WNK4 WNT2 XKR8 YWHAE ZDHHC14 ZFP28 ZGRF1 ZNF469 ZNF521 ZNF532 ZNF711 ZNF862
